Gene lists read by software from the paper's tables and supplementary files (Rummagene). Names were converted to human gene symbols, whatever the organism studied; row order is not kept.

Genes (8): NODAL SOX2 POU5F1 KLF4 TUBB NANOG MYC HPRT1
Column: 13046_2023_2883_MOESM1_ESM.docx-0-Target_gene
Caption: collected and propagated at the Spanish National Cancer Research Centre (CNIO), Madrid, Spain (reference 12040908**3**)  Additional file 1: Supplementary Table 1. cDNA primer sequences. Supplementary Table 2. Genomic DNA primer sequences. Supplementary Table 3. Genetic targeting of NR5A2

Paper: PMC10683265
